Gene lists read by software from the paper's tables and supplementary files (Rummagene). Names were converted to human gene symbols, whatever the organism studied; row order is not kept.

Genes (29): ABL2, CBFB, APC, AR, AKT1, AKT3, ARAF, BRAF, ALK, AKT2, ABL1, BAP1, AURKC, BRCA1, BRD4, ATR, CCND1, AXL, BRCA2, BRD3, BCL2, CCND3, CCND2, BRD2, CCNE1, AURKA, ATM, ASXL1, AURKB
Column: 10434_2020_9276_MOESM1_ESM.docx-0-Target_Gene
Caption: Supplementary material 1 (DOCX 206 kb)

Genes (29): CHEK2, DDR2, ESR1, CDKN2C, CSF1R, ERBB4, DDR1, DNMT3A, ERCC2, CRKL, CDK12, EGFR, CDKN1A, CEBPA, CREBBP, CDK6, CDKN2B, CDKN2A, ERBB3, CDH1, DOT1L, ERG, ETV1, CDKN1B, EPHA3, ERRFI1, CTNNB1, ERBB2, CDK4
Column: 10434_2020_9276_MOESM1_ESM.docx-0-Target_Gene_1
Caption: Supplementary material 1 (DOCX 206 kb)

Genes (29): IDH2, FLT4, ETV4, GNA11, HDAC9, GNAQ, ETV6, ETV5, FLT3, GNAS, JAK3, FGFR1, FGFR3, FGFR2, FLCN, FBXW7, JAK2, HGF, FLT1, IGF1R, JAK1, IDH1, HRAS, IGF2, EWSR1, EZH2, KDR, FOXL2, FGFR4
Column: 10434_2020_9276_MOESM1_ESM.docx-0-Target_Gene_2
Caption: Supplementary material 1 (DOCX 206 kb)

Genes (29): MDM2, KIT, MAP2K1, MPL, MTOR, NFKBIA, MAP2K2, MYD88, MLH1, KRAS, NF1, MAP3K1, MDM4, MEN1, MSH2, MAPK1, NF2, MAPK3, MCL1, MAPK8, KMT2A, MAP3K4, MET, MITF, MYC, MED12, MYCN, MSH6, MAP2K4
Column: 10434_2020_9276_MOESM1_ESM.docx-0-Target_Gene_3
Caption: Supplementary material 1 (DOCX 206 kb)

Genes (29): PDGFRA, PDGFB, NOTCH4, NRAS, PIK3CB, RAB35, PTCH1, NOTCH3, NTRK3, NOTCH2, PIK3R2, RET, RARA, NOTCH1, PIK3CA, NKX2-1, RB1, PIK3CD, NUTM1, PDGFRB, NTRK2, NTRK1, NPM1, POLE, PPARG, PTEN, PIK3R1, RAD50, RAF1
Column: 10434_2020_9276_MOESM1_ESM.docx-0-Target_Gene_4
Caption: Supplementary material 1 (DOCX 206 kb)

Genes (25): TMPRSS2, SYK, RHEB, RSPO1, VHL, TET2, WT1, SMARCA4, RNF43, SMARCB1, XPO1, TSC2, ROS1, TSC1, RSPO2, SMAD4, RICTOR, ZNRF3, SRC, TOP2A, TP53, STK11, SMAD2, RUNX1, SMO
Column: 10434_2020_9276_MOESM1_ESM.docx-0-Target_Gene_5
Caption: Supplementary material 1 (DOCX 206 kb)

Genes (27): PPARG, IGLL5, FGFR3, FGFR1, MYC, CIITA, FUS, KMT2A, ERG, NTRK1, JAK2, BCL2, ALK, RARA, RAF1, AKT3, BRAF, PAX5, EWSR1, BCL6, PDGFRA, FGFR2, PDGFRB, NPM1, ABL1, EGFR, ETV1
Column: 10434_2020_9276_MOESM1_ESM.docx-0-Fusion_gene
Caption: Supplementary material 1 (DOCX 206 kb)

Genes (6): RET, TVP23A, TMPRSS2, ROS1, SS18, NCOR2
Column: 10434_2020_9276_MOESM1_ESM.docx-0-Fusion_gene_1
Caption: Supplementary material 1 (DOCX 206 kb)

Paper: PMC8184531
